Paper: PMC3728343
Gene lists read by software from the paper's tables and supplementary files (Rummagene). Names were converted to human gene symbols, whatever the organism studied; row order is not kept.

Column: pone.0068766.pdf-0-Indicators
Genes (8): C5, C6, C7, C4A, C12orf57, C2, C9, C3
